Source: Rummagene, which extracts columns of genes from supplementary tables. Genes are given as human symbols even where the study used another organism, and not in the table's order.

Genes (148): PAICS, TAP1, SPDL1, ACSL1, CENPF, SGO1, TNFSF9, VARS1, NOLC1, UNC119, ZC3H12A, AKAP1, TFRC, CAD, SLC39A14, HLA-DQA1, FKBP4, MRPL3, RAD21, IER2, PPP2R5C, BUB1B, MTHFD1, HLA-DQB1, CENPC, SYNGR2, IFI30, ACKR3, SORD, GART, JUNB, DDX21, KIF2C, ZWILCH, TRAF4, AURKB, IRF5, PUM3, SMC3, TRAF1, EGR3, ELL2, HTR3A, BUB1, CLASP2, DDX10, DHODH, CDC20, ABCE1, CTPS1, JUND, CCL4, LRP8, CENPM, RGS1, MTMR4, CD40, CENPK, STAT1, NFKBIA, CKAP5, LTA, MYC, NME1, RABEPK, KNTC1, KIF2A, UCK2, CCR7, BATF, NFKBIE, MAN2B1, ATP1B3, DDIT4, MEST, PYCR1, CD83, HSPE1, ICAM1, BTG2, KNL1, FASN, DUSP2, HSP90AB1, CCL22, PLEK, LRRC32, SLAMF1, ZFP36L1, CENPU, MAD1L1, NFKBIZ, RANGAP1, IRF4, CENPH, HSP90B1, HLA-F, CENPE, SRM, RRS1, CYP51A1, CENPN, TBL3, FXN, INCENP, CR2, CENPA, BIRC3, CENPI, BUB3, KIF18A, PHACTR1, PPAT, EGR1, TMC6, MAP3K8, CDCA8, PRDX4, RXRA, CENPO, TARBP1, STAG1, POLR2H, CEBPZ, BIRC5, EBNA1BP2, DUSP5, IARS1, EGR2, ZWINT, MAD2L1, ZNF239, DCUN1D4, EXOSC7, NFKB2, CENPQ, CD44, CTSC, IRF7, SLC39A6, TNFAIP3, CD58, SGO2, ITGB3BP, ADAM8, TNF, NDE1, PLK1
Column: jciinsight-9-169870-s042.xlsx-Victoria_et_al_GC_genes-BCL2A1

Genes (16): BATF, POLD3, AICDA, NUCLEOLIN, IRF4, XRCC5, HSP90AB1, XRCC6, DDX21, NME2, HIVEP3, BHLHE40, SERBP1, NPM1, POLD2, APEX2
Column: jciinsight-9-169870-s042.xlsx-King_et_al_CSR_genes-APEX1

Genes (45): ARHGAP4, BLK, ARHGAP9, HLA-DQB1, RASGRP2, TNFRSF13C, FCRL3, PTPN6, MS4A1, NCF1, ARHGAP45, ATP2A3, TBC1D10C, EVL, CD52, CD19, RNASET2, CORO1A, DEF6, CD37, RAC2, TRAF3IP3, CD79B, CCL21, CCL19, TMSB4X, LTF, TXNIP, CXCL13, CXCR4, RASAL3, TMC8, CD53, POU2AF1, CD79A, ARHGEF1, SPIB, CD22, TRAF5, HLA-DQA1, CR2, LIMD2, INPP5D, LTB, OGA
Column: jciinsight-9-169870-s042.xlsx-Wu_et_al_TLS_genes-FDCSP

Genes (49): TNFAIP8, PSMD8, MT2A, PKM, ITM2A, SOCS1, SOD1, PSMB9, ENO1, RAN, TIGIT, EPSTI1, CALM3, RBPJ, LY6E, FKBP1A, BHLHE40, MIF, ICOS, ATP5MC3, PDCD5, CD82, CFLAR, PGAM1, POMP, GAPDH, SEM1, CORO1B, SNRPB, DUSP4, GNG5, RGS1, TPI1, PRDX1, ID2, BST2, BBLN, FABP5, TYMP, PSME2, NFKBIA, FKBP5, TNFRSF18, IFI6, RANBP1, SFXN1, PARK7, CD27, TNFRSF4
Column: jciinsight-9-169870-s042.xlsx-Choi_et_al_TphTfh_Genes-CXCL13

Paper: PMC10967391
